Source: Rummagene, which extracts columns of genes from supplementary tables. Genes are given as human symbols even where the study used another organism, and not in the table's order.

Genes (15): C16orf54 CCL19 CD52 CXCL10 CXCL13 CXCL9 FPR3 GBP1 IRF1 MS4A1 OR2I1 PSMB9 TAP1 TLR10 TYMP
Column: Table_3.DOCX-0-Gene_Symbol
Caption: Supplementary Table 2. The top 20 DEGs between pSS and non-pSS are given in **Supplementary Table 3**  Top 20 DEGs between the pSS patients and non-pSS  Click here for additional data file

Genes (191): ADAM19 ADAMDEC1 AIM2 ARHGAP15 BANK1 BCL2A1 BOLA2B BPIFB1 BST2 BTLA C16orf54 C1QA C1QB C2CD4A CALHM6 CAMP CCL18 CCL19 CCL21 CCR1 CCR4 CCR7 CD180 CD2 CD28 CD3D CD48 CD52 CD53 CD69 CD74 CD79A CD79B CD80 CIMAP1B CLEC2D CMPK2 CNMD CORO1A COTL1 CR2 CSN3 CXCL10 CXCL11 CXCL13 CXCL9 CXCR4 CYBB DOCK10 DOCK2 DOCK8 DUSP2 EPSTI1 EVI2A FCGR2C FCMR FCRL1 FCRL2 FCRL3 FCRLA FPR3 FYB1 FZD10 GAPT GBP1 GBP5 GH1 GMFG GPR132 GPR174 GPR183 GPR65 GPSM3 GZMA GZMK H1-3 H1-5 H2AC11 H2AC13 H2AC14 H2AC16 H2AC18 H2AC4 H2BC11 H2BC13 H2BC14 H2BC17 H2BC26 H2BC3 H2BC9 H3C10 H3C12 H3C13 H3C2 H3C3 H3C7 H3C8 H4C11 H4C12 H4C13 HCST HLA-B HLA-DMA HLA-DMB HLA-DPA1 HLA-DRA HLA-F ICOS IDO1 IFI27 IFI44L IFIT3 IFITM1 IFNG IKZF3 IL7R IRF1 IRF4 IRF7 IRF8 ISG15 ITGA4 ITLN1 JAK3 KCNA3 KLRB1 LAPTM5 LAX1 LCK LGALS2 LIMD2 LST1 LTB MCOLN2 MMP9 MPEG1 MS4A1 MX1 NCOR2 NLRC5 OASL OR2I1 P2RY10 PARP14 PARP15 PCED1B PLAAT4 PLAC8 PLEK PPP1R16B PRKCB PSMB9 PTPN22 PTPN7 PTPRC RAC2 RASSF2 RIPOR2 S1PR4 SAMD9 SAMD9L SAMSN1 SASH3 SELL SH2D1A SIT1 SLAMF6 SLFN12L SNX20 SPIB SPOCK2 SRGN STAP1 STAT1 TAGAP TAP1 TBC1D10C TFEC TIGIT TLR10 TMC8 TMEM156 TNFRSF13C TRAT1 TYMP VNN2 VPREB3 WDFY4 XAF1 ZAP70 ZC3H12D
Column: Table_2.XLS-sheet1-Supplementary_TABLE_2_Differentially_expressed_genes_between_the_pSS_and_non-pSS
Caption: (285/293) of DEGs were up-regulated and only 8 genes were down-regulated (Figure 1B and **Supplementary Table 2**)  Differentially expressed genes between the pSS patients and non-pSS  Click here for additional data file

Genes (188): ADAM19 ADAMDEC1 AIM2 ARHGAP15 BANK1 BCL2A1 BOLA2B BPIFB1 BST2 BTLA C16orf54 C1QA C1QB C2CD4A CALHM6 CAMP CCL18 CCL19 CCL21 CCR1 CCR4 CCR7 CD180 CD2 CD28 CD3D CD48 CD52 CD53 CD69 CD74 CD79A CD79B CD80 CIMAP1B CLEC2D CMPK2 CNMD CORO1A COTL1 CR2 CSN3 CXCL10 CXCL11 CXCL13 CXCL9 CXCR4 CYBB DOCK10 DOCK2 DOCK8 DUSP2 EPSTI1 EVI2A FCMR FCRL1 FCRL2 FCRL3 FCRLA FPR3 FYB1 FZD10 GAPT GBP1 GBP5 GH1 GMFG GPR132 GPR174 GPR183 GPR65 GPSM3 GZMA GZMK H1-3 H1-5 H2AC11 H2AC13 H2AC14 H2AC16 H2AC4 H2BC10 H2BC11 H2BC13 H2BC14 H2BC17 H2BC26 H2BC3 H2BC7 H2BC9 H3C10 H3C12 H3C13 H3C7 H3C8 H4C11 H4C12 H4C13 HCST HLA-B HLA-DMA HLA-DMB HLA-DPA1 HLA-DRA HLA-F ICOS IDO1 IFI27 IFI44L IFIT3 IFITM1 IFNG IKZF3 IL7R IRF1 IRF4 IRF7 IRF8 ISG15 ITGA4 ITLN1 JAK3 KCNA3 KLRB1 LAPTM5 LAX1 LCK LGALS2 LIMD2 LST1 LTB MCOLN2 MMP9 MPEG1 MS4A1 MX1 NLRC5 OASL OR2I1 P2RY10 PARP14 PARP15 PCED1B PLAAT4 PLAC8 PLEK PPP1R16B PRKCB PSMB9 PTPN22 PTPN7 PTPRC RAC2 RASSF2 RIPOR2 S1PR4 SAMD9 SAMD9L SAMSN1 SASH3 SELL SH2D1A SIT1 SLAMF6 SLFN12L SNX20 SPIB SPOCK2 SRGN STAP1 STAT1 TAGAP TAP1 TBC1D10C TFEC TIGIT TLR10 TMC8 TMEM156 TNFRSF13C TRAT1 TYMP VNN2 VPREB3 WDFY4 XAF1 ZAP70 ZC3H12D
Column: Table_2.XLS-sheet1-Unnamed_1

Paper: PMC6491632
